Gene lists read by software from the paper's tables and supplementary files (Rummagene). Names were converted to human gene symbols, whatever the organism studied; row order is not kept.

Genes (8): CACNB4 NR4A1 DUSP1 MAP3K8 FOS JUN DUSP2 FGF19
Column: 41467_2017_985_MOESM14_ESM.xlsx-Sheet1-Unnamed_3
Caption: Supplementary Data 3

Genes (77): FOS THBS1 JUN SEPTIN4 PLA2G15 DUSP1 KLF6 DIPK2A OSR2 DEPP1 KRTAP1-1 LRP2BP ZCCHC10 IER2 EGR2 ENO3 CIB2 EPPK1 ATF3 RPS4X CACNB4 ZNF597 FDX1 KLF2 BHLHE40 OTULIN HIBCH CST6 ASMTL NR4A1 FOSB SLC22A17 EGR3 SLC2A3 EAF2 CXADR MT1E JUNB EDN1 RBM17 BBIP1 DUSP2 AVPI1 CYP1A1 MAPK15 TRIM3 MAP3K8 CCN1 MAFF RUNDC3B SOWAHC NR4A3 AREG LYRM2 CCN2 VASH1 ANKRD37 BCAS4 ZFP36 ELF3 ACYP2 SIVA1 ANGPTL4 CD83 ANKRD42 MSLN MORN4 H2AC15 FGF19 FMNL3 MYO5C DAB2IP UIMC1 SIK1 CSRNP1 PPP1R15A BEGAIN
Column: 41467_2017_985_MOESM12_ESM.xlsx-REGULATED_GENES-Unnamed_1
Caption: genes in these cancer cells, even though several signaling pathways were affected (Supplementary Data **1**)  Supplementary Data 1

Genes (75): BHLHE40 KRTAP1-1 DUSP1 CYP1A1 MSLN CST6 MAP3K8 ACYP2 ANGPTL4 CXADR NR4A1 IER2 EAF2 FGF19 ELF3 RUNDC3B LYRM2 CACNB4 SEPTIN4 MAPK15 MYO5C CCN2 CSRNP1 KLF6 SOWAHC UIMC1 ZFP36 CCN1 BBIP1 ZCCHC10 DIPK2A MORN4 ENO3 DUSP2 LRP2BP ANKRD37 PLA2G15 SLC22A17 FOSB EGR3 CD83 ANKRD42 AREG MT1E CIB2 NR4A3 MAFF TRIM3 BCAS4 DAB2IP JUN ATF3 KLF2 EDN1 SIVA1 ZNF597 VASH1 RBM17 SLC2A3 DEPP1 ASMTL PPP1R15A EGR2 RPS4X FDX1 OTULIN BEGAIN HIBCH FMNL3 JUNB FOS SIK1 OSR2 THBS1 AVPI1
Column: 41467_2017_985_MOESM12_ESM.xlsx-REGULATED_GENES-All
Caption: genes in these cancer cells, even though several signaling pathways were affected (Supplementary Data **1**)  Supplementary Data 1

Genes (1232): CASP8AP2 ABLIM3 TCF25 NFX1 STAT3 FZD3 TRIM28 TIMELESS SUPT3H ORC2 STAT2 POLR3C CPSF2 TAF9B MECOM PRDM1 UBE3A HOXB5 MXD1 ZNF227 RFX3 GTF2E2 CBFB CALR ECD TRIM24 CBFA2T2 RBPJ CSTF2 NFE2L1 ZNF689 MLLT3 MED15 DMTF1 TAF7 SBNO2 KLF13 KAT2B CBX5 SUZ12 PRRX2 ZNF143 SRRM1 ZNF124 KRAS FOXP4 BTRC ZNF783 TGFB1 HTATSF1 TBL1X SNRPD3 BCL10 JUND CAND1 HNRNPAB FOSL1 TAF13 YAP1 SP4 NR1H2 ANKRD49 CBL GTF2H1 TCF3 ZNF440 UBC CTDSP1 MED12 AHR TAX1BP1 ZFHX4 GTF2H3 IGHMBP2 CAPRIN2 ESRRA E2F1 CREM YWHAB CDKN1B TRAF5 SIN3B FOXN3 ARHGEF11 GBX2 BMPR2 DVL1 NIF3L1 GATAD1 SRSF7 DAP DDX5 TCF12 RELB ZNF397 MAF1 TRAK1 WWC1 TOP2A UBE2I ARID2 ZNF207 SIRT5 NAB2 AHCTF1 MAD2L2 ZNF266 SETD2 SIM2 CBX4 SLBP ZNF621 SNF8 HOXB8 FUBP1 NFYB ZKSCAN8 SATB2 STAT1 CNOT2 LMX1B ASF1A SMYD2 TASP1 SMAD5 TAF11 FZD6 EID1 ZNF138 KDM5A CHD1 USF1 ENY2 EGR2 NEDD4 TAF2 EOMES ETS1 ZBTB48 NCBP1 HHEX SMAD6 KMT2C GATA6 HIVEP1 DNAJA3 DRAP1 RBL2 OVOL1 TLR3 HOXB7 YEATS4 DNAJB5 LDB1 SPHK1 ZNF175 ZNF57 CNOT7 GTF2I TCF7L2 MZF1 MED21 NFAT5 KRABD2 SQSTM1 TFAP4 TSG101 THRAP3 ATF7 HNRNPD SMARCA4 IRF1 POLR3G ZNF226 MED18 ZFHX3 DCAF6 SCML1 TFAM TFIP11 AGRN NCOA2 CAV1 KCNH3 NFKBIB ZKSCAN5 ZSCAN2 PRKAR1A MYC MTF1 NAA15 TBX18 CDC45 HMBOX1 ARRB2 JDP2 DNAJC2 POLR2J ZSCAN20 ZNF777 NPAS2 FOXK2 SND1 PCNA HDAC4 SETD6 SKIL MED23 TAF1A CNOT8 ELP4 ZNF160 FOSB SIX1 NFRKB DEK SRSF11 PQBP1 IRF2 DBP ZBTB35 SMARCD3 RFX5 PAX6 SRSF6 SMAD3 RNF141 RITA1 MAFA COPS5 ZNF224 RASL11A HSBP1 ZNF593 GTF2F2 GATAD2A ZNF699 GCFC2 HEXIM2 PPARG PITX2 ZNF460 HMGB2 CHMP1A ZNF786 RNF6 PAPOLA PHF8 ALYREF STAT6 MMP14 NR5A2 PIAS2 ZNF212 RFX7 EP300 BRD8 FOS EDA ZNF554 ZNF543 ATXN1 TRIP11 HSF1 ZNF746 ING4 MED11 ID1 ZNF684 ERF RNF10 E2F6 TXN RIPK2 ZSCAN29 GTF2F1 FOXJ3 MALT1 RUNX3 CDT1 ZNF558 RXRB ZNF584 RB1 JAK2 CBX2 BRD7 TAF9 ARID1B MYBL2 CREB3 ERC1 ZNF639 MMS19 KLF4 KLF5 TP53BP1 SMARCA1 CLOCK NFATC2 KDM6B ZNF425 SAP18 MRRF TADA3 NIPBL YWHAQ MAPK1 ATF4 HEXIM1 ZNF669 TARBP2 MYRF CARF JMY YEATS2 HINFP SREBF1 ZNF510 PLAGL1 AKT1 ATF7IP USP47 REST KDM7A TEAD1 CEBPB NFKBIA BRF2 BRMS1 ZNF25 KMT2A RPS14 TFDP1 MEF2A ZMIZ1 TAF12 FGFR2 ZNHIT3 KDM4C TADA1 RNF4 CCNT2 ZNF398 CRK NOTCH2 HDAC3 YBX1 TRAK2 AEBP2 SIX4 TAF8 PIAS4 ZKSCAN3 PER1 PCBD1 ZNF3 MLX UBA52 CAMTA2 RCOR2 SCMH1 ZNF483 MED16 USP21 CAT SP2 RBFOX2 ZNF627 WWP2 CTNNB1 PPARA GTF3C4 TCF7 ZNF782 NFXL1 RRM2 ZNF445 SRSF3 CSTF3 TEAD3 E2F5 STK36 TAF4 MED14 ZSCAN9 ZNF236 SHOX2 ZNF35 RBM8A ELP2 MAP3K13 BAZ2A ID3 ACVR1B KDM5B IRF3 CEBPZ BLOC1S2 ZNF2 BMAL2 GTF2B YY1 RNF14 ICMT ZHX2 ZNF282 JUNB TAF4B ZKSCAN1 CARHSP1 CLP1 CSRNP2 TAF1C CHD6 DEAF1 GLI2 PHB1 HTATIP2 ZNF649 RBCK1 ZEB1 MAPK3 DMAP1 DVL3 PLPP3 GTF3C1 MED24 TCERG1 MED6 E2F2 SCAP BRD4 MAFG SNAI2 CXXC1 NELFB CDX2 GON4L POLR2D ZMIZ2 DVL2 ZFP36L1 CTBP1 BRCA1 PCGF2 MED1 AKT2 TGFB1I1 SUB1 CHD2 ATXN7L3 SRF ATF3 CSDE1 GABPB1 LRRFIP1 ZNF146 CHD3 ELP3 WNT16 JARID2 ZBTB14 ATF5 UBE2L3 SMARCD2 PDLIM1 ZBTB25 HIVEP2 UPF3B MTA1 WDR77 ZRANB2 LSM10 SAP30 HIF1A CEBPD ZNF12 GABPB2 NMI EYA3 ENO1 KMT5A POLR2H ZNF18 E2F3 RFXAP USP22 LHX2 MED17 PFDN1 KAT8 NRBF2 ZNF711 COMMD7 TLE2 MAPRE3 CIRSR F2R REL MAX TAF1B DLX2 TP53 RAD54L2 SETDB2 CBY1 ZNF281 POLR2I IRAK2 TLE5 ZNF596 SRSF9 ETV6 SCML2 GLIS2 TRIM21 DHX38 NR6A1 ZNF37A FLNA SOX12 ZSCAN5A ZNF490 TFCP2L1 CITED2 CARM1 PPM1A DNMT3B TLE3 TSFM MRTFB TIAL1 HSF2 TRAPPC2 ZFX CDKN1C FHL2 ZNF33A PSMC3 HEYL ITCH CHUK ZNF589 TCF19 ABT1 PML MLLT10 POLR2E ZNF343 LMCD1 MLXIPL ZNF823 NFATC3 ETV1 BTF3 PFN1 PSRC1 ING2 TEAD2 TAB3 PKNOX1 NR1H3 GMEB2 SMARCAL1 MAGED1 RARA ZNF544 PSMD10 RFX2 ABCA2 BLZF1 MYB DNMT1 SMARCA2 TRIM32 SIRT6 PRKD2 RSF1 TEAD4 RYBP MAP2K1 GTF3C2 MBD1 NELFE SOX10 USP7 CITED1 ZNF277 CELSR2 PSMC3IP XRCC6 RBL1 HMG20A FGF2 PATZ1 NCOA4 ZNF462 HLF PBX3 CDC40 CDK4 NOCT ZSCAN30 ILF3 AATF NELFA RBBP8 AIP ZNF597 RUVBL1 SNAPC4 TBPL1 ZNF557 ZFP1 CERS4 POLR2G MDFIC SIK1 NFIX ZC3H8 NRBP1 ZNF263 TAB2 HDAC1 TONSL SS18 ILF2 SUV39H1 NR1D2 TRIP4 ECSIT PHF1 RPS3 SMO HES1 MED10 HOMEZ ZNF778 MEIS2 PER3 ZSCAN21 MNAT1 CCNT1 KCNIP3 GTF3C5 MYD88 RREB1 ZNF394 VAV1 ELOA SIN3A IGBP1 PHF12 POLR2F ZHX3 GTF2E1 NFIB HOXB6 MED20 FOXP1 KLF9 SETD7 HSF2BP NCBP2 LITAF TFCP2 HMG20B GTF3C6 BAZ1A GATAD2B TERF2IP POLR1G FOXN2 CREB3L2 NFKB2 HDAC5 ZNF202 CREBBP SATB1 ABL1 LIF SMARCD1 NFYC TCF20 ANXA3 REXO4 SOD2 EGR1 SIRT7 SNAI1 NR2C2AP ETV3 TBX1 RBPMS DR1 PKN1 DNAJB6 ZNF780B TRIM27 SUPT4H1 IKZF2 L3MBTL2 TRIP13 SRSF4 NR2F1 SRCAP EZH2 HDAC2 TAF3 PHF5A ERCC3 YAF2 SMARCA5 TP73 SMARCC2 PEX14 MED13L ZNF24 MNT MED4 SUPT16H MOSPD1 TARBP1 GTF2A1 COPS2 XBP1 HOXB13 RHOQ STRAP HOXB3 TDP2 CTDP1 MRTFA E2F4 MEF2C SP100 ZNF184 MEF2D ZNF264 HMGA1 ELK3 SRSF5 APP ARID3A SKAP1 NOTCH1 NFIC TRIB1 DYRK1B CREBL2 ZNF8 ERCC2 RAB18 JAZF1 RNMT ATF6 ELF1 UFL1 MAP3K10 PRDM4 HES6 YBX3 SNAPC2 MED8 ZMYND11 KLF3 KLF12 BRIP1 PAXBP1 MAFK CALCOCO1 STK16 PDE8A AXIN1 AFF4 ZNF449 FOXJ2 CDK2 LPIN2 ZNF232 TRIM25 SNRPF ZNF75A NCOA3 CSRNP1 LRP6 CREBZF MAFF HOXA7 ZNF267 CRLF3 SNRPG PSMC5 USP16 ZNF251 CPSF1 BCL9L RHOA ATRX BAMBI POLR3F CCNH SERTAD2 NSD2 ZNF77 ETV4 SNRPB PRDM2 ZNF74 ZNF766 MED7 PATL1 ZNF100 TARDBP NCOA6 NFIA NFE2L3 MDM2 TAF6L TNFRSF1A DENND4A HIPK2 PAX8 KAT5 POU2F1 CREBRF TGIF1 ZNF92 ZIC2 USP2 NOD1 ZNF197 KAT2A MED12L PASK RELA ZNF7 GMEB1 CERS2 NSD1 URI1 CDK7 GZF1 TBX3 HMOX1 IVNS1ABP PIM1 KLF2 SMARCC1 HDAC8 SP1 ZNF114 NFKBID LHX6 SKI PREB EGR3 VPS72 SMAD9 ZP3 FBXO5 SIRT2 RNF20 DLX4 HCFC2 JMJD1C ARRB1 CTNNBIP1 RIPK1 NR2C1 KMT2E BAHD1 ZNF749 ZNF616 FSTL3 CRABP2 VHL PPARGC1B VEZF1 VDR ZNF215 CCNK MAML3 NFATC1 TCEA3 ZNF165 PRDM16 TADA2A SP3 ETS2 IRAK1 CEBPG ASH1L POLR2K TCF7L1 NR4A2 HOXD8 MXI1 ARID4A PHRF1 POU6F1 CPSF3 ZNF219 MTA3 THAP1 CIAO1 EDF1 SAP130 ZNF792 ZNF101 PIAS1 RAD21 SSRP1 RNGTT HAT1 COMMD1 ZBTB18 UBTF THOC1 APEX1 ZNF577 BMAL1 POLR2C ZSCAN26 SCAF1 ZBTB38 PAWR TRAF6 MTERF3 JUN GTF2A2 RNF2 IRF6 ELOB CHD4 TBL1XR1 HES4 BUD31 RNF25 BCL6 SIRT1 ZBTB7A ZNF76 ATF2 TFE3 GABPA PPP1R13L SLC30A9 ATF1 RNPS1 ARID1A TBP ZNF496 NPAT DNMT3A ARL2BP PRMT2 NOLC1 TUT4 PLAGL2 SCAI SIAH2 NUDT21 CENPK ZFP90 TSHZ1 EPAS1 MEN1 KLF11 ZNF562 RFXANK SIX2 BHLHE40 SMARCB1 NR2C2 SMAD2 ETV5 AFF1 ZNF641 ZNF500 UBB PARP1 ZNF83 RERE STRN3 ICAM1 ZBTB17 SUPT6H TOB1 CDC6 SPEN SRSF2 HLTF DAB2IP POLA1 PHF2 NCOR2 ZNF174 TAF6 NR4A1 LPIN1 TAF5L FOXD1 ELL GTF2IRD1 FBXW11 ZNF614 TAF10 CDKN2A TSC22D1 CDC5L LMO4 CUX1 ARID5A ZNF84 DDX1 PAX2 MTDH PRDX3 SIGIRR THRA GMNN ZNF780A NOTCH3 AKIRIN2 FOSL2 DKK1 NFIL3 MAPK8 MYBBP1A KAT6B TULP4 HOXC9 POLR2L PCGF6 CCNE1 MAP2K3 NFATC2IP PAXIP1 GTF3C3 HELLS ZNF367 MAP3K7 HMGN5 PHF21A KAT6A MAPK14 ELOC TCFL5 TRIB3 RPS6KA5 POLR2A MXD4 CHD8 CERS5 NFE2L2 TFB2M RUNX1 SNRPE HCFC1 NUFIP1 PKIA TAF5 SNAPC3 ARHGAP35 BRCA2 NAB1 NCOR1 FOXM1 ASCC1 PBX2 ZNF217 IRX4 TMF1 TRERF1 ZSCAN31 MED19 CREG1 ZNF473 SUFU CDK9 RBM15 TCEA1 CYLD PRDM15 TRAF3 KAT7 PPARD EAPP DICER1 MED9 MTA2 ZKSCAN2 TMX1 ELF4 WWTR1 SMAD1 BAZ1B ORC1 PCID2 E4F1 MED30 SUPT7L E2F8 RARG ASH2L NR2F6 DDX20 OTX1 E2F7 TDRD3 ZNF484 CREB1 PHTF1 SOX13 DDX54 CRTC1 MED13 MYBL1 FOXD4L1 ARNT KLF7 NSMCE3 UBP1 PRKDC ZNF248 NR2F2 FOXO4 ZNF14 TESC FBXW7 SLC2A4RG MECP2 ZNF485 KLF10 BMP4 ADNP NR3C1 ZFP36L2 FZD7 CBX1 CSTF1 U2AF2 CDK1 RCAN1 BPTF ZNF41 ARHGEF2 MBD3 MAML2 IKBKB DDIT3 ZNF805 TFAP2A SOX9 ZNF180 ZNF431 PFDN5 PSMD9 CERS6 BRF1 ZBTB7B MYSM1 SUPT5H RXRA HMGA2 UHRF1 MSRB2 GRHL2 EPC1 UBN1 MYO6 BHLHE41 ZNF317 SNW1 ELF3 MSX1 PAX9 CTCF HMGB1 MLLT6 DAXX NELFCD BCL3 TNFAIP3 NRF1 ZNF283 ZNF213 EGLN1 POLR2B NR4A3 PRPF6 SIVA1 ZXDC TFDP2 NAA16 FOXD4 TYMS PCF11 PLRG1 TCEA2 ISL2 ZNF620 ELK1 NR1D1 MYNN ELP1 ADNP2 BCOR MED22 RAN TSC22D2 TICAM1 BTAF1 SREBF2 RPS27A MAP3K1 NFKB1 SF1 U2AF1 BAZ2B RAI1 RPL6 POGK PER2 ZNF436 MITF ELF2 ZNF70 PRMT6 TOP2B
Column: 41467_2017_985_MOESM15_ESM.xlsx-Sheet1-Unnamed_1
Caption: genes in these cancer cells, even though several signaling pathways were affected (Supplementary Data 1–**4**)  Supplementary Data 4

Genes (1215): RPS14 TRIB3 SIK1 WWP2 BRCA1 NFATC1 NFIB PCID2 CSTF3 CALCOCO1 NR4A1 ZNF780A TIMELESS ZNF18 TCEA1 ERCC2 NOCT BTAF1 BRCA2 ZNF460 ZNF577 NFIC MXD1 EID1 NSMCE3 CPSF2 DNMT3A ZMYND11 TAF12 FBXW7 CNOT2 MED22 PFN1 PLAGL1 ASH2L BCL9L HLF ZNF398 HCFC2 REST PPARA TRIM32 ZNF436 POU2F1 JDP2 HMG20B ICMT NELFCD TCFL5 RERE EGR1 ECD ZNF554 CTNNBIP1 ECSIT ZXDC HMGA1 FOXJ2 PLAGL2 SETD6 SIGIRR KMT2A GTF2F1 SUPT7L TERF2IP TNFRSF1A TCF25 NR6A1 ING4 KLF4 MAP2K3 PHF12 MYD88 ZNF445 MMP14 ENO1 MAX NFYC SUZ12 FOXM1 SRRM1 ZHX2 AIP JUNB SIX4 L3MBTL2 POU6F1 TAF7 BTF3 MSRB2 TAF10 CERS4 ZNF217 ZNF669 AFF4 ARHGEF11 OTX1 SIX2 CCNK RAB18 RFXANK MAPRE3 NR2F6 ZNF485 NUDT21 WWTR1 MDM2 UPF3B MED23 ZHX3 SUPT6H HDAC4 MEF2D RB1 RNF141 GTF3C6 KLF9 AGRN ICAM1 IRAK2 U2AF2 PPARD NFRKB CHD3 APP HIPK2 POLR2C SKAP1 ZNF562 FOSB MEF2A CDC5L USP47 KLF13 HHEX TARDBP RNF25 EAPP PATL1 KLF5 MAPK3 MAML2 CARHSP1 TUT4 SMARCD2 JAK2 HOXB6 HELLS SMARCA5 PCGF6 NFYB CDC6 BMPR2 TRAK1 POLR3G SATB1 EGR2 BAZ2A WNT16 MAFF TASP1 FLNA ZNF343 RITA1 ZNF25 HCFC1 FUBP1 BRF1 CSTF2 MYBBP1A NPAS2 EGLN1 GTF2E1 YEATS4 ELL KDM5B MED20 MAFG E2F2 E4F1 LSM10 GTF2A2 MLLT10 TRIP4 PRDM16 HDAC8 NFE2L3 MED24 PDE8A PHF21A PER2 MNAT1 CBX4 FOS ATF7 SMARCA2 CREBRF PFDN5 SRSF3 UFL1 GTF3C1 SMAD2 ZNF281 MXI1 KLF7 NFATC3 ZNF805 STAT2 ZFP36L1 RFX2 TONSL KDM6B ARID3A MLLT1 EYA3 DDX20 ENY2 VHL KAT8 KLF6 PSMD10 DBP HSF2 VDR ETV6 LMO4 ZNF823 TCERG1 ZNF597 CREG1 BLZF1 NR2C1 CARM1 CSRNP2 ZNF84 CDK1 ZNF197 TAF3 LHX2 MXD4 RBPMS RIPK2 HNRNPD RFXAP SUPT4H1 DDX5 DVL2 BHLHE41 ZC3H8 POLA1 DLX4 NCOR1 SNW1 CITED1 ZSCAN29 ZNF282 CDC40 SMAD3 EPAS1 PHF8 RIPK1 POLR3F SMARCD3 ZSCAN20 SBNO2 ZNF83 ZNF175 ZKSCAN5 RBCK1 TIAL1 MAPK9 DRAP1 DR1 CEBPG CTDSP1 ZKSCAN8 RBL2 MLXIPL TSHZ1 CHD6 DVL1 ZBTB7B TAF1A SMARCD1 IRF3 TADA1 YY1 WDR77 SKIL TSC22D2 HDAC5 ZNF24 RBM15 STAT1 SP100 ELP3 MAML3 PIAS2 ZNF620 PSMC3IP GABPA DHX38 HIVEP1 HMBOX1 MED6 SNF8 BRMS1 HMOX1 CERS5 ZNF699 GTF2IRD1 TBX3 XRCC6 RNMT PPP1R13L CREB3 PRDM15 MED30 PRDM1 USP21 IRAK1 POLR2E USF1 PRKD2 MTDH MAP3K10 TRAF3 ZNF449 GMNN RHOQ SIVA1 BUD31 POGK KMT2E RBL1 ARID2 CBL ALYREF TGFB1 HEXIM2 KRAS BCOR ZNF248 UBB CSDE1 HTATIP2 NCOA2 ARID5A ZNF227 ZFX RAI1 CEBPD MYRF DEK SIRT5 GTF2A1 ZNF425 ZNF786 CAPRIN2 TFDP1 RNF10 DKK1 ILF3 SETD7 ZNF236 MRTFB NFKBID SOX12 MED9 TNFAIP3 ZNF7 ISL2 CERS2 TAB2 MED12L KLF2 SLC30A9 KLF11 PATZ1 NR3C1 ZNF224 COPS5 DCAF6 TRIM24 FOXJ3 CHUK TAF5L PRDM2 BPTF IKZF2 DMAP1 NCBP2 MYBL1 PAWR MTF1 AHCTF1 TAF5 YAP1 PIM1 PHF1 SIRT6 HEXIM1 PIAS1 TBX18 PAXBP1 MED16 POLR3C PHF5A REXO4 FBXW11 TSG101 SMO GTF3C4 SKI SLBP SRF KAT2A DDX1 MAFA ZNF266 NR4A2 DNAJC2 FOXP4 TFE3 ERCC3 NELFE NR1D2 CHMP1A ZFHX4 ZNF251 MYNN AXIN1 RFX3 MLLT3 ITCH NR2C2 HOXB5 ZNF165 ARID4A ZNF92 ELP4 CTCF CRLF3 BCL3 ZP3 TRIM27 ZNF616 E2F6 SUPT16H TAF6 GTF2H1 STAT3 SS18 UBN1 POLR2K TFB2M CCNT2 RASL11A HOXB3 RYBP PAPOLA DAP PKNOX1 RAD21 SRCAP SMARCC1 ELP1 DNMT3B TP73 CRTC1 TLE2 ZNF397 ZBTB38 TAF4B ZNF490 WWC1 ZNF778 PPM1A NSD1 HDAC3 MEN1 ZNF114 ZNF37A ETV5 PHF2 MED8 PRRX2 TEAD4 POLR2F BRD7 U2AF1 TDP2 ZNF41 IRF1 TOP2A HDAC1 ZBTB14 TULP4 SRSF1 ZNF543 EDA SRSF6 DICER1 SNAPC4 RREB1 SCML1 ATF6 BRF2 HES4 ADNP ZNF215 CREB1 ZNF777 CDT1 RPS3 MED15 ZNF76 GMEB1 POLR2G ARRB2 TAB3 MDFIC POLR2B ZNF649 PAX6 CIRSR AKT1 ZNF766 TEAD2 JAZF1 USP22 ZRANB2 KLF3 USP7 PSRC1 TICAM1 STRAP ZNF462 EDF1 SIAH2 ZNF483 SNAI2 DNAJB6 HOXB8 SATB2 MED7 THRA NR1H2 ELK1 TFCP2L1 SRSF9 RBFOX2 MED13 NR5A2 NIPBL ZBTB35 NFAT5 HSF1 SIM2 POLR2D RPS6KA5 ERC1 DVL3 FOXN2 SRSF5 TP53 SMARCB1 CRK PRPF6 GCFC2 ZNF75A MAGED1 NOLC1 ZNF12 SOX9 MED13L APEX1 CLP1 SMARCA1 ZNF749 SMARCC2 ZSCAN9 MAFK ZNF124 SRSF7 PPARGC1B ARHGAP35 SSRP1 CDK4 FOXN3 ATF1 ZNF160 PSMD9 NFKBIA MED4 MED10 RCOR2 CBX1 MEF2C FOXD1 TRAF6 TARBP1 ABT1 SNAPC3 URI1 DLX2 SMAD5 BCL10 PARP1 ZNF143 KMT2D SMAD9 ZNF180 MNT RARA E2F3 ZNF780B SCAI HIF1A GTF3C3 ATF2 ZBTB18 CREBZF ZNF100 AKT2 CASP8AP2 TSC22D1 BTRC RFX7 CREBBP UBP1 GBX2 THRAP3 CITED2 ETS2 NR4A3 ETV4 TAX1BP1 RUVBL1 TMX1 MOSPD1 KLF10 SUV39H1 FOXP1 TAF8 PAX9 AEBP2 CEBPZ NRBF2 PER1 PBX3 HMGB1 ORC2 RNPS1 ZNF35 CPSF3 HINFP TCF7 TADA3 ZBTB25 CDKN1C LRP6 ZKSCAN2 MBD3 TAF2 IVNS1ABP NRF1 MTA2 MYB CCNH THOC1 JMY TRAK2 BMAL2 HES1 CARF SNAI1 ABL1 RAD54L2 THAP1 KAT2B MSX1 FZD3 ARRB1 ZNF473 SNRPD3 TCF7L2 CTDP1 ZNF74 EPC1 TSFM NEDD4 JARID2 ZNF277 HMGB2 SMYD2 CCNT1 PLPP3 SIX1 ZNF641 DENND4A RHOA NSD2 SRSF11 RNF14 ZNF596 ZBTB17 KAT7 ZNF174 STRN3 IGHMBP2 TRERF1 ZNF500 LDB1 PKIA SP1 POLR2A NFKBIB SRSF4 POLR1G CREM SCAF1 AK6 UBTF SNRPF EOMES ZNF202 IRX4 CRABP2 BAZ2B KMT2C MAP3K7 SP2 KDM7A MYSM1 OVOL1 TFAM FOSL1 TCEA3 NFXL1 DDX54 NR1H3 MZF1 HDAC2 ZNF431 ZMIZ2 CDKN1B ATF5 FBXO5 ZNF792 SREBF1 ARHGEF2 COMMD7 RPL6 TBL1XR1 GMEB2 SAP30 ZNF484 ATXN7L3 MTERF3 SNAPC2 NFATC2IP ZNF684 CAND1 ELOC NAA15 PRMT2 ZNF689 ZNF283 HOXB13 YAF2 E2F8 SUFU MTA1 PRKDC ID1 ELP2 SND1 MED21 CNOT7 TFDP2 CAMTA2 FSTL3 CYLD ATF7IP RSF1 TEAD1 DMTF1 TDRD3 BRD8 TRIM25 TAF1B ZFHX3 TRAF5 CSRNP1 BRIP1 BAZ1B SETD2 SMAD1 PRDM4 ZNF138 TRIM21 ZNF3 CBFB YEATS2 TXN STAT6 ETV1 RARG KRABD2 IRF2 MTA3 NAB2 KCNH3 NOTCH1 AFF1 TAF9B MYC BCL6 TRIP11 CALR RNF2 PFDN1 CHD4 RFX5 BMP4 SCAP AKIRIN2 CDKN2A PRMT6 SHOX2 PAXIP1 POLR2H TP53BP1 SIN3B FGFR2 RNF20 PAX8 MYO6 PBX2 HOXA7 SETDB2 ELF1 TBPL1 CAV1 MEIS2 PREB SNRPE CSTF1 GON4L SUPT5H CIAO1 E2F7 IGBP1 GTF3C5 RRM2 LIF CBX5 PAX2 PHB1 NOTCH3 ZBTB7A ZSCAN21 TAF1C MED1 TFAP4 NFIL3 ERF USP16 HSF2BP RUNX1 GTF2H3 FOSL2 REL SCMH1 ZNF77 ETS1 GATAD2A CXXC1 ETV3 BAHD1 PRKAR1A DDIT3 CHD1 PPARG GATAD2B TFAP2A NFIA ZKSCAN1 JMJD1C NFKB2 NMI VAV1 ZNF367 ZNF621 VEZF1 ZNF232 MAF1 HNRNPAB TAF11 TCF20 DYRK1B MED17 HEYL KDM4C YBX3 SMARCA4 ZNF394 ZNF557 SREBF2 ATRX HIVEP2 SNRPG CEBPB TRIB1 CHD8 KAT5 FOXD4L1 GZF1 SUPT3H NAB1 TOP2B NELFA NR2F1 SLC2A4RG ZNF267 ATXN1 PITX2 NFIX EZH2 E2F5 ZNF544 SPEN HMG20A ZNF213 FHL2 UBE3A POLR2J PASK ZNF614 CBFA2T2 GATA6 GABPB1 CREBL2 RNGTT ADNP2 TCEA2 GTF2F2 NCOA6 ELOB MED11 TCF7L1 FZD7 RCAN1 MAP3K13 ZSCAN31 NFX1 CREB3L2 DNMT1 ZEB1 ZNF782 E2F1 TYMS TCF19 PDLIM1 ZNF510 GRHL2 ARID1A RAN RUNX3 ZNF264 POLR2L CBY1 ELF2 CNOT8 TRIP13 ZNF219 ABCA2 ARL2BP MBD1 HMGN5 SCML2 YBX1 TOB1 ING2 ASF1A GABPB2 ZNF70 FOXK2 TLE5 LRRFIP1 ZNF593 LMCD1 PQBP1 NR2C2AP HTATSF1 ACVR1B UBE2I PKN1 HSBP1 MLX DNAJA3 ZNF496 IRF6 MED14 PSMC5 ZNF146 DEAF1 TRAPPC2 ZMIZ1 SMAD6 MYBL2 ZNF184 LMX1B NFKB1 ZNF746 LPIN1 NOTCH2 PLRG1 TGFB1I1 BRD4 AHR ZNF783 KAT6B TBX1 PML YWHAQ ZSCAN30 RXRB CTNNB1 DAB2IP SPHK1 ORC1 KDM5A NAA16 CDK9 SIRT2 ZNF212 ANXA3 CAT VPS72 BMAL1 ID3 TFCP2 XBP1 ZNF589 SF1 HLTF NOD1 MMS19 TGIF1 LITAF LPIN2 ZIC2 TCF3 TAF13 RNF6 CELSR2 PCF11 ATF4 ZNF317 GTF3C2 SOX13 PHRF1 RNF4 GTF2E2 TBP TAF4 SAP18 STK16 HAT1 SNRPB MECP2 ZSCAN5A ASH1L ILF2 ZNF14 MECOM NRBP1 NFE2L1 CDC45 ARID1B ZFP90 HMGA2 ELF3 RELB SIRT1 MAP3K1 RELA ATF3 TMF1 LHX6 ZNF207 ZNF558 JUND ZNF57 SIRT7 TAF6L FZD6 USP2 CLOCK CDK2 MAPK14 POLR2I IKBKB NUFIP1 FOXD4 ZNF711 SQSTM1 RBBP8 CCNE1 SIN3A NCOA3 TARBP2 PCBD1 YWHAB SERTAD2 PEX14 ZSCAN2 ANKRD49 PHTF1 SUB1 TEAD3 NELFB E2F4 MAPK1 TBL1X MAP2K1 COMMD1 MALT1 TFIP11 MITF CTBP1 BHLHE40 HES6 ZNF226 MRTFA UBE2L3 BLOC1S2 ELOA ZNF639 ZKSCAN3 TLE3 NFE2L2 MRRF MAD2L2 COPS2 BAZ1A CBX2 CNBP ZNF584 NFATC2 ZNF33A GTF2B ZNF263 TRIM28 ELF4 CERS6 SAP130 KLF12 MED12 GLI2 NCOR2 JUN STK36 CENPK TCF12 GLIS2 SP4 PIAS4 BAMBI ZNF627 MED18 CDK7 NPAT ZNF101 SOX10 FOXO4 ZFP36L2 ASCC1 ESRRA PSMC3 SMARCAL1 TLR3 ZBTB48 KCNIP3 TESC F2R ZNF440 FGF2 RBPJ NIF3L1 NR1D1 HOXC9 ELK3 PER3 NCBP1 PCNA CUX1 MAPK8 KMT5A GATAD1 KAT6A MED19 CDX2 ARNT SP3 ZFP1 PRDX3 UBA52 HOXD8 DNAJB5 UBC ABLIM3 EGR3
Column: 41467_2017_985_MOESM15_ESM.xlsx-Sheet1-Unnamed_10
Caption: genes in these cancer cells, even though several signaling pathways were affected (Supplementary Data 1–**4**)  Supplementary Data 4

Paper: PMC5640679
